Paper: PMC5941698
Gene lists read by software from the paper's tables and supplementary files (Rummagene). Names were converted to human gene symbols, whatever the organism studied; row order is not kept.

Column: med-13-178.nxml--MS4A
Caption: values of MS4As in gastric cancer patients with different HER2 status are shown in **Table 4**  Correlation of MS4A mRNA level with different HER2 status of gastric cancer patientsMS4A2MS4A6MS4A7MS4A8MS4A14MS4A15TMEM176ATMEM176B
Genes (8): MS4A14, MS4A15, MS4A2, MS4A6A, MS4A7, MS4A8, TMEM176A, TMEM176B
